Paper: PMC11771140
Gene lists read by software from the paper's tables and supplementary files (Rummagene). Names were converted to human gene symbols, whatever the organism studied; row order is not kept.

Column: fmicb-15-1532678.nxml-Table_1-Constructs
Genes (21): ABCA7, APOE, APOH, AQP7, BST2, C3, CETP, DHRS3, HSD17B7, LDHA, NPC1, OCA2, OGT, PID1, PLCB2, PLPP3, PLTP, RSAD2, SLC2A1, SQLE, ZC3H12A
